Source: Rummagene, which extracts columns of genes from supplementary tables. Genes are given as human symbols even where the study used another organism, and not in the table's order.

Genes (27): ADGRB1 DGKA TNFRSF11A HOPX STK32C CCDC102A MX2 TRAK1 ACY3 FOXK1 COL4A2 CREB5 ZC3H12D SPATS2 BANP PCCA MIB2 LZTS3 GARIN1B LRRC27 MAST4 NUCLEOLIN PNLDC1 ATG16L2 SH3PXD2A BAHCC1 RAI1
Column: 41525_2021_256_MOESM2_ESM.xlsx-Sheet_1-Unnamed_9
Caption: methylation in the TET3-deficient samples. The full list of DMRs is provided (Supplementary Data **1**)  Supplementary Data 1

Paper: PMC8576018
